Paper: PMC7692499 (part 2 of 14)
Gene lists read by software from the paper's tables and supplementary files (Rummagene). Names were converted to human gene symbols, whatever the organism studied; row order is not kept.

Column: 41598_2020_77777_MOESM1_ESM.xlsx-Supplementary_Table_3-Unnamed_70
Caption: The 20**1**  Supplementary tables
Genes (28): RER1, HKDC1, DST, SHC3, CHI3L1, TGFB1, KCNIP2, AKR1A1, HEY1, BUB3, TUBGCP2, BMP2, CHEK1, DOCK9, DLG5, TYRO3, GNAI3, ABCD3, GOT1, SGMS1, PABPC4, KIF5C, TMEM97, ITPK1, EVI5, AAAS, RAD54L, VASP

Column: 41598_2020_77777_MOESM1_ESM.xlsx-Supplementary_Table_3-Unnamed_71
Caption: The 20**1**  Supplementary tables
Genes (63): WASF2, VASP, GABBR1, CHI3L1, FGF13, B4GALT2, EZH1, ABCD3, BCL2L2, RBL1, DOP1A, PTPN6, RER1, PLAT, TUBB, CXCR4, RIT1, POSTN, MDH1, NDUFB8, NCSTN, TUBGCP2, PCNA, TLE3, TP53, SLC25A28, NOTCH2, CCNE1, HR, SMOC1, KIF1B, CDCA2, FSTL1, LCAT, XRCC2, PCLAF, RAD54L, GNAI3, PABPC4, UBE2I, CCNB2, HYCC2, CENPA, WDR37, GCNT2, PLK1, IDI1, HKDC1, H2AX, SF3A3, CLP1, ELOA, POLR1D, BCL10, CYBB, COL3A1, DBT, ID4, AKR1A1, CYCS, TLX1, EVI5, MDK

Column: 41598_2020_77777_MOESM1_ESM.xlsx-Supplementary_Table_3-Unnamed_72
Caption: The 20**1**  Supplementary tables
Genes (28): UBE2I, H2AX, VASP, IGFBP2, LCAT, MRTO4, SF3A3, SCP2, TAF12, TP53, B4GALT2, RAD54L, NCOA7, GOT1, GNAI3, FSTL1, DBT, SLC25A28, DTL, PLAT, GABBR1, PES1, NUMA1, CCR1, ITPK1, CDCA2, HR, FGF13

Column: 41598_2020_77777_MOESM1_ESM.xlsx-Supplementary_Table_3-Unnamed_73
Caption: The 20**1**  Supplementary tables
Genes (28): LCAT, TMEM97, KIF5C, DOCK9, TP53, ATP6V1E1, H2AX, PSMB2, DBT, F2RL1, L1CAM, CYCS, TYMS, NEGR1, ID4, B4GALT2, SHC3, ELOA, ABCD3, POLQ, SLC25A28, FSTL1, GNAI3, BCL2L2, PLAT, PCLAF, NLGN2, AURKA

Column: 41598_2020_77777_MOESM1_ESM.xlsx-Supplementary_Table_3-Unnamed_74
Caption: The 20**1**  Supplementary tables
Genes (38): CHEK1, ID4, AKR1A1, VASP, MRTO4, PES1, RICTOR, YWHAB, ATP6V1E1, HDAC1, NCOA7, NDUFB8, GNAI3, DTL, UBE2I, CDCA2, CYCS, LCAT, B4GALT2, SLC25A28, CDC6, SERTAD3, TYMS, PLAT, CDC25C, SNAP91, ABI1, TLX1, ATRX, MAPK8IP2, DBT, HR, NLGN2, KIF1B, SF3A3, DLG4, DLG5, GOT1

Column: 41598_2020_77777_MOESM1_ESM.xlsx-Supplementary_Table_3-Unnamed_75
Caption: The 20**1**  Supplementary tables
Genes (38): IDI1, MRTO4, BCL2L2, ABCD3, AAAS, L1CAM, ARHGDIG, SRXN1, NUMA1, NCOA7, ITPK1, POSTN, GOT1, CDKAL1, NOTCH2, KIF3C, HKDC1, PES1, FSTL1, PLAT, TP53, EVI5, DOP1A, ETHE1, CAPZB, CCNB2, POLQ, RBP1, HS3ST1, EPB41, WDR37, RIPK2, DBT, SF3A3, FGF13, PLK1, CDCA2, TLE3

Column: 41598_2020_77777_MOESM1_ESM.xlsx-Supplementary_Table_3-Unnamed_76
Caption: The 20**1**  Supplementary tables
Genes (33): TLE3, TP53, CDCA2, POLQ, KIF18A, SF3A3, ATRX, GOT1, LCAT, CCR1, ABI1, VASP, TYRO3, UBE2I, TMEM97, SMOC1, TUBB, TYMS, PES1, MRTO4, BUB3, ARHGDIG, RABEP1, GNAI3, DTL, TUBGCP2, CDC6, FGF13, BCL2L2, DBT, ABCD3, CYCS, KCNIP2

Column: 41598_2020_77777_MOESM1_ESM.xlsx-Supplementary_Table_3-Unnamed_77
Caption: The 20**1**  Supplementary tables
Genes (43): PES1, TSPO, TGFB1, RICTOR, NEGR1, VASP, H2AX, XRCC2, FGF13, STEAP3, CCNB2, NDUFB8, ITPK1, SHC3, SF3A3, HDAC1, L1CAM, RRM2, WDR37, DTL, MOV10, OAT, KIF5C, DOCK9, CHI3L1, BMP2, ABI1, GABBR1, TMEM97, EPB41, POLR1D, ABCD3, RAD54L, EZH1, BUB3, ID4, POLQ, PSMB2, SERTAD3, HEY1, PPP1R8, DOP1A, KIF3C

Column: 41598_2020_77777_MOESM1_ESM.xlsx-Supplementary_Table_3-Unnamed_78
Caption: The 20**1**  Supplementary tables
Genes (38): GOT1, PPP1R8, NUMA1, ITPK1, MRTO4, ATP6V1E1, TGFB1, WASF2, POSTN, CLP1, CYCS, DOCK9, ATRX, CENPA, LCAT, RRM2, POLQ, SGMS1, ARHGDIG, F2RL1, BUB3, HS3ST1, BCL10, AAAS, L1CAM, BCL2L2, RER1, CCR1, AURKB, RAD54L, HR, NLGN2, CDKAL1, MDK, GABBR1, RIPK2, SF3A3, CYBB

Column: 41598_2020_77777_MOESM1_ESM.xlsx-Supplementary_Table_3-Unnamed_79
Caption: The 20**1**  Supplementary tables
Genes (38): CAPZB, MDK, ARHGDIG, SLC25A28, B4GALT2, NLGN2, TP53, KCNIP2, TLX1, ATP6V0A1, SRXN1, POLR1D, TYRO3, DST, CDKAL1, DOCK9, PLAT, DBT, HS3ST1, HDAC1, SF3A3, GCNT2, PPP1R8, GOT1, NEGR1, TMEM97, ELOA, ITPK1, RBL1, FSTL1, ATP6V1E1, DLG5, BCL10, UBE2I, VASP, DLG4, CYBB, ABCD3

Column: 41598_2020_77777_MOESM1_ESM.xlsx-Supplementary_Table_3-Unnamed_80
Caption: The 20**1**  Supplementary tables
Genes (38): CLP1, CCNB2, ETHE1, NOTCH2, MDK, F2RL1, ARHGDIG, HS3ST1, DOP1A, RAD54L, PPP1R8, RRM2, CDKAL1, DLG5, GNAI3, RER1, E2F7, STAM, MRTO4, PCNA, ABI1, ABCD3, AAAS, GOT1, NCOA7, PES1, KIF3C, SF3A3, TSPO, POLQ, ITPK1, NLGN2, IGFBP2, ELOA, DLG4, NEGR1, CYCS, DBT

Column: 41598_2020_77777_MOESM1_ESM.xlsx-Supplementary_Table_3-Unnamed_81
Caption: The 20**1**  Supplementary tables
Genes (33): BCL2L2, DLG5, ATRX, TLE3, RIT1, TUBGCP2, HDAC5, HR, GABBR1, DNAJC12, PTPN6, NOTCH2, DOCK9, KCNIP2, STAM, CLP1, SMOC1, MDH1, EVI5, MAPK8IP2, SGMS1, SCP2, IDI1, CDKAL1, RICTOR, B4GALT2, ITPK1, AAAS, CYBB, WASF2, MOV10, PPP1R8, CAPZB

Column: 41598_2020_77777_MOESM1_ESM.xlsx-Supplementary_Table_3-Unnamed_82
Caption: The 20**1**  Supplementary tables
Genes (48): GUCY1A1, PEF1, MRTO4, SRXN1, B4GALT2, ATP6V1E1, ARHGDIG, BUB3, ATP6V0A1, NEGR1, TMEM97, SNAP91, RER1, CDKAL1, STEAP3, PTTG1, CHEK1, PES1, TUBB, POLQ, POSTN, L1CAM, CAPZB, KIF3C, GNAI3, PCLAF, NCOA7, DNAJC12, TSPO, SHC3, MTF2, RICTOR, ABCD3, BCL2L2, DST, CYBB, KIF18A, TP53, BMP2, ITPK1, PPP1R8, NUMA1, DTL, NDUFB8, ID4, EPB41, IGFBP2, STAM

Column: 41598_2020_77777_MOESM1_ESM.xlsx-Supplementary_Table_3-Unnamed_83
Caption: The 20**1**  Supplementary tables
Genes (63): CCNB2, PSENEN, TUBB, DNAJC12, POLR1D, MOV10, NFYC, CYBB, HKDC1, NEGR1, SCP2, PCNA, AAAS, TUBGCP2, TLX1, E2F7, ID4, PPP1R8, KCNN1, CLP1, ATRX, MAPK9, CHEK1, TP53, CDK4, HEY1, TYMS, TGFB1, AKT2, ETHE1, SDC1, DTL, DBT, HMMR, YWHAB, COL3A1, MRTO4, CENPA, NCSTN, TSPO, SGMS1, SNAP91, PLAT, AURKB, F2RL1, BCL10, SMOC1, RRM2, MDH1, ARHGDIG, SMC4, ATP6V0A1, DLG5, ASPM, CDC25C, LCAT, RIT1, TMEM97, CYCS, CCR1, HR, ATP6V1E1, L1CAM

Column: 41598_2020_77777_MOESM1_ESM.xlsx-Supplementary_Table_3-Unnamed_84
Caption: The 20**1**  Supplementary tables
Genes (33): RICTOR, SERTAD3, GABBR1, ASPM, MRTO4, PLAT, TMEM97, TLX1, NCOA7, HR, AAAS, WDR37, RAD54L, GOT1, SGMS1, PSMB2, ATP6V1E1, ATP6V0A1, KCNIP2, DOCK9, CDCA2, FSTL1, RBL1, HDAC1, POLR1D, ARHGDIG, PCNA, SPRY4, PLK1, EPB41, NUMA1, PES1, RABEP1

Column: 41598_2020_77777_MOESM1_ESM.xlsx-Supplementary_Table_3-Unnamed_85
Caption: The 20**1**  Supplementary tables
Genes (38): VASP, AKR1A1, RER1, SCP2, BUB3, GCNT2, HDAC1, CCNB2, NCOA7, GOT1, ELOA, HDAC5, PCLAF, ATP6V1E1, ABCD3, EVI5, HEY1, SERTAD3, E2F7, SPRY4, RAD54L, ATRX, CLP1, UROS, SRXN1, MRTO4, DST, GABBR1, SF3A3, HKDC1, NCSTN, FSTL1, CYCS, SDC1, MOV10, ABI1, RICTOR, ITPK1

Column: 41598_2020_77777_MOESM1_ESM.xlsx-Supplementary_Table_3-Unnamed_86
Caption: The 20**1**  Supplementary tables
Genes (53): PTPN6, MAPK8IP2, AURKA, FSTL1, KIF3C, WDR37, NLGN2, CCR1, FGF13, BUB3, VASP, SMC4, PEF1, SF3A3, EPB41, RABEP1, RER1, DTNB, ID4, RICTOR, XRCC2, SPRY4, NFYC, AKR1A1, HDAC1, IGFBP2, EVI5, RBL1, AAAS, NOTCH2, RRM2, CCNB2, CDKAL1, TYMS, RAD54L, HK2, EZH1, TRIB1, GNAI3, GUCY1A1, CAPZB, ITPK1, BCL10, SLC25A28, HDAC5, RIPK2, ABI1, PES1, NDUFB8, DOCK9, MRTO4, DLG5, CYBB

Column: 41598_2020_77777_MOESM1_ESM.xlsx-Supplementary_Table_3-Unnamed_87
Caption: The 20**1**  Supplementary tables
Genes (43): MDK, DOCK9, ABI1, RAD54L, FGF13, MRTO4, TMEM97, TP53, UBE2I, HMMR, NOTCH2, IGFBP2, PES1, RIPK2, ATP6V1E1, B4GALT2, TYMS, WDR37, PSENEN, RIT1, RER1, GUCY1A1, ATRX, MDH1, TSPO, SGMS1, BCL10, CLP1, FSTL1, ARHGDIG, LCAT, YWHAB, BUB3, ABCD3, CCR1, L1CAM, CDCA2, TGFB1, PCLAF, COL3A1, MAPK8IP2, NLGN2, ITPK1

Column: 41598_2020_77777_MOESM1_ESM.xlsx-Supplementary_Table_3-Unnamed_88
Caption: The 20**1**  Supplementary tables
Genes (28): SERTAD3, FGF13, POLR1D, STAM, PES1, SF3A3, BUB3, RAD54L, SPRY4, PSMB2, BCL10, AAAS, KIF1B, CDCA2, ATP6V1E1, MRTO4, TP53, TMEM97, DLG4, NLGN2, DAP, UBE2I, ID4, IGFBP2, TUBGCP2, DOCK9, NEGR1, KCNIP2

Column: 41598_2020_77777_MOESM1_ESM.xlsx-Supplementary_Table_3-Unnamed_89
Caption: The 20**1**  Supplementary tables
Genes (43): MRTO4, GCNT2, CCR1, GNAI3, ITPK1, SF3A3, NLGN2, VASP, SRXN1, SLC25A28, UROS, HKDC1, HS3ST1, KIF3C, SERBP1, RER1, CLP1, RICTOR, PSMB2, NOTCH2, TLX1, TP53, ELOA, RAD54L, ATP6V1E1, BCL2L2, GOT1, CDKAL1, PES1, DOP1A, PLK1, FGF13, ATP6V1H, B4GALT2, BUB3, HDAC5, CCNB2, FSTL1, CDCA2, NUMA1, ATRX, MAPK8IP2, PLAT

Column: 41598_2020_77777_MOESM1_ESM.xlsx-Supplementary_Table_3-Unnamed_90
Caption: The 20**1**  Supplementary tables
Genes (43): CDKAL1, L1CAM, EVI5, ABCB9, B4GALT2, ABCD3, GOT1, PES1, NLGN2, TMEM97, PTPN6, PCLAF, CDCA2, KCNIP2, SMC4, ATRX, VASP, RBP1, F2RL1, MRTO4, TP53, SPRY4, HK2, DBT, MDK, ATP6V1H, POLQ, RIT1, GABBR1, TSPO, WDR37, DOCK9, NUMA1, AAAS, NEGR1, DST, E2F7, RABEP1, TUBB, HR, ATP6V0A1, UBE2I, SRXN1

Column: 41598_2020_77777_MOESM1_ESM.xlsx-Supplementary_Table_3-Unnamed_91
Caption: The 20**1**  Supplementary tables
Genes (48): ARHGDIG, ATP6V1H, PES1, LCAT, TMEM97, UBE2I, DAP, DOCK9, ABI1, TGFB1, RIPK2, GNAI3, NCOA7, MRTO4, DLG5, PCLAF, SERBP1, BMP2, ATRX, MOV10, NLGN2, COL3A1, HR, HEY1, HS3ST1, PCNA, GCNT2, SMOC1, ELOA, PLAT, F2RL1, SLC25A28, E2F7, RAD54L, HDAC1, CYBB, ABCD3, CYCS, TYRO3, TP53, NEGR1, FGF13, RABEP1, SF3A3, BUB3, POLQ, UROS, RBL1

Column: 41598_2020_77777_MOESM1_ESM.xlsx-Supplementary_Table_3-Unnamed_92
Caption: The 20**1**  Supplementary tables
Genes (33): NUMA1, RICTOR, BUB3, NCOA7, TLX1, PLAT, ITPK1, VASP, AAAS, SERTAD3, DOCK9, PPP1R8, RER1, CDCA2, ATP6V1E1, POLR1D, SF3A3, KCNIP2, E2F7, L1CAM, DST, TSPO, FSTL1, FGF13, B4GALT2, ASPM, IGFBP2, BCL10, WDR37, TUBGCP2, ABCB9, GOT1, DBT

Column: 41598_2020_77777_MOESM1_ESM.xlsx-Supplementary_Table_3-Unnamed_93
Caption: The 20**1**  Supplementary tables
Genes (28): SERTAD3, NEGR1, IGFBP2, TP53, PCNA, ELOA, GNAI3, NUMA1, HS3ST1, HYCC2, SF3A3, IDI1, B4GALT2, CYBB, KCNIP2, MRTO4, CDKAL1, PCLAF, HR, TLE3, HEY1, EVI5, STAM, GCNT2, SPRY4, PPP1R8, NCOA7, RICTOR

Column: 41598_2020_77777_MOESM1_ESM.xlsx-Supplementary_Table_3-Unnamed_94
Caption: The 20**1**  Supplementary tables
Genes (48): WDR37, SCP2, XRCC2, HK2, NUMA1, HDAC5, DOP1A, TSPO, OAT, GABBR1, CCNB2, NDUFB8, L1CAM, ASPM, RABEP1, TLE3, MRTO4, PLAT, DOCK9, SERTAD3, CDCA2, POLQ, PES1, VASP, BUB3, KIF3C, TYMS, DAP, CCR1, CYCS, F2RL1, FGF13, SLC25A28, IDI1, SMOC1, PSMB2, MDK, MAPK8IP2, TP53, ETHE1, ABI1, GNAI3, TMEM97, EZH1, PTPN6, FSTL1, DTL, ELOA

Column: 41598_2020_77777_MOESM1_ESM.xlsx-Supplementary_Table_3-Unnamed_95
Caption: The 20**1**  Supplementary tables
Genes (28): L1CAM, GCNT2, ASPM, DOCK9, UROS, CDCA2, NOTCH2, BCL2L2, ABCB9, NUMA1, HR, HKDC1, CYCS, ABCD3, RAD54L, PLAT, SRXN1, ITPK1, DLG5, PLK1, FGF13, BUB3, RER1, HDAC1, TSPO, DLG4, RICTOR, VASP

Column: 41598_2020_77777_MOESM1_ESM.xlsx-Supplementary_Table_3-Unnamed_96
Caption: The 20**1**  Supplementary tables
Genes (28): RAD54L, KCNIP2, SERTAD3, FGF13, AAAS, ATRX, COL3A1, DST, ATP6V1E1, GOT1, TUBGCP2, ID4, SF3A3, ABCD3, IGFBP2, TLE3, SMOC1, CDCA2, PPP1R8, PCNA, MTF2, SGMS1, ARHGDIG, NCSTN, HKDC1, PCLAF, ELOA, CLP1

Column: 41598_2020_77777_MOESM1_ESM.xlsx-Supplementary_Table_3-Unnamed_97
Caption: The 20**1**  Supplementary tables
Genes (33): GABBR1, DST, RAD54L, ELOA, TP53, CAPZB, CYCS, HS3ST1, SERTAD3, UROS, CDCA2, SMOC1, GNAI3, MRTO4, HDAC5, RRM2, ATRX, XRCC2, DOCK9, GOT1, FSTL1, PPP1R8, HKDC1, HR, DBT, EVI5, PES1, CCNB2, AKR1A1, MADD, TLE3, SF3A3, POLR1D

Column: 41598_2020_77777_MOESM1_ESM.xlsx-Supplementary_Table_3-Unnamed_98
Caption: The 20**1**  Supplementary tables
Genes (28): DLG5, RAD54L, IGFBP2, GOT1, DTL, DLG4, CYCS, TUBB, CDCA2, RICTOR, HDAC5, ELOA, RBL1, GNAI3, B4GALT2, ARHGDIG, XRCC2, TYRO3, PPP1R8, GCNT2, SF3A3, ITPK1, HDAC1, DOCK9, BUB3, F2RL1, DBT, CCNB2

Column: 41598_2020_77777_MOESM1_ESM.xlsx-Supplementary_Table_3-Unnamed_99
Caption: The 20**1**  Supplementary tables
Genes (28): POLQ, TLE3, F2RL1, HDAC1, FGF13, SPRY4, B4GALT2, PSMB2, IDI1, HKDC1, PES1, ATP6V1E1, ID4, AAAS, RRM2, PPP1R8, CAPZB, ABI1, GABBR1, AKT2, PCLAF, CDCA2, TGFB1, RAD54L, STAM, HDAC5, DLG4, RICTOR

Column: 41598_2020_77777_MOESM1_ESM.xlsx-Supplementary_Table_3-Unnamed_100
Caption: The 20**1**  Supplementary tables
Genes (38): GOT1, TMEM97, PES1, TLE3, DNAJC12, IDI1, ELOA, NLGN2, DOP1A, RER1, GNAI3, BCL2L2, PSENEN, CYCS, ITPK1, MTF2, PLAT, CCR1, BUB3, HDAC1, WDR37, LCAT, SDC1, CDKAL1, IGFBP2, RIPK2, SF3A3, ATP6V1H, HDAC5, CLP1, BCL10, STAM, SGMS1, L1CAM, FGF13, NUMA1, CDCA2, TYMS

Column: 41598_2020_77777_MOESM1_ESM.xlsx-Supplementary_Table_3-Unnamed_101
Caption: The 20**1**  Supplementary tables
Genes (33): PCLAF, RIPK2, DLG5, SNAP91, IGFBP2, HS3ST1, FSTL1, EVI5, KIF5C, CDKAL1, DOCK9, ELOA, WDR37, GNAI3, HDAC5, CYCS, CCR1, PTTG1, IDI1, GABBR1, NLGN2, MRTO4, DBT, NOTCH2, SRXN1, DLG4, FGF13, NCOA7, KCNIP2, SF3A3, F2RL1, MDK, TP53

Column: 41598_2020_77777_MOESM1_ESM.xlsx-Supplementary_Table_3-Unnamed_102
Caption: The 20**1**  Supplementary tables
Genes (38): GNAI3, DBT, STEAP3, L1CAM, SGMS1, MTF2, SLC25A28, HYCC2, AURKA, EZH1, MRTO4, GOT1, TP53, PPP1R8, STAM, MAPK9, HR, NDUFB8, PES1, RICTOR, VASP, CYBB, F2RL1, E2F7, ATP6V1E1, ATP6V1H, ITPK1, ABCD3, AAAS, TLE3, ETHE1, MOV10, RAD54L, SERTAD3, BUB3, B4GALT2, EVI5, POLR1D

Column: 41598_2020_77777_MOESM1_ESM.xlsx-Supplementary_Table_3-Unnamed_103
Caption: The 20**1**  Supplementary tables
Genes (58): RIPK2, STEAP3, HS3ST1, SRXN1, FGF13, B4GALT2, BCL10, F2RL1, CCNB2, HDAC5, NUMA1, WASF2, HK2, DST, HYCC2, CYCS, DTL, GOT1, SHC3, CDCA2, ELOA, PCLAF, TUBGCP2, GNAI3, CHI3L1, TYRO3, RIT1, PPP1R8, KCNIP2, HDAC1, ABCD3, CAPZB, HMMR, TYMS, NFYC, DBT, STAM, CLP1, CHEK1, IGFBP2, PCNA, UBE2I, NEGR1, SLC25A28, AKT2, NDUFB8, PTPN6, GCNT2, SGMS1, AAAS, UROS, SF3A3, BCL2L2, ATRX, CDKAL1, DLG4, POSTN, POLQ

Column: 41598_2020_77777_MOESM1_ESM.xlsx-Supplementary_Table_3-Unnamed_104
Caption: The 20**1**  Supplementary tables
Genes (48): ATP6V1E1, KCNIP2, RIT1, ABCD3, BCL10, NOTCH2, H2AX, ELOA, SF3A3, ATP6V1H, CHEK1, GABBR1, LCAT, IGFBP2, B4GALT2, SLC25A28, TLX1, HDAC5, ATRX, WASF2, DTNB, CHI3L1, NDUFB8, DST, TYMS, PES1, L1CAM, SGMS1, CDCA2, STEAP3, CYCS, HK2, CLP1, SPRY4, GNAI3, ITPK1, PCLAF, CAPZB, TSPO, NFYC, POLQ, RER1, HKDC1, CCNB2, MADD, TP53, GUCY1A1, ETHE1

Column: 41598_2020_77777_MOESM1_ESM.xlsx-Supplementary_Table_3-Unnamed_105
Caption: The 20**1**  Supplementary tables
Genes (58): AKR1A1, NDUFB8, TSPO, PES1, L1CAM, SF3A3, CDKAL1, RABEP1, SLC25A28, KCNIP2, TMEM97, VASP, SPRY4, MTF2, AAAS, DTL, EPB41, SGMS1, CDCA2, PEF1, SDC1, TGFB1, MDH1, F2RL1, PLAT, FGF13, KIF3C, PCNA, ITPK1, SMOC1, HR, UROS, MOV10, HDAC1, BCL2L2, BUB3, ATRX, TUBB, CDC20, HK2, HS3ST1, HEY1, DOCK9, RAD54L, TP53, ATP6V1H, SHC3, CHI3L1, CCR1, NLGN2, MADD, MAPK8IP2, POLR1D, ELOA, BMP2, NFYC, CCNB2, BCL10

Column: 41598_2020_77777_MOESM1_ESM.xlsx-Supplementary_Table_3-Unnamed_106
Caption: The 20**1**  Supplementary tables
Genes (43): GOT1, NCOA7, RBP1, CDCA2, NDUFB8, BCL10, CCNB2, AKR1A1, ITPK1, KIF3C, ABI1, ATRX, PSMB2, PPP1R8, DOCK9, L1CAM, GCNT2, TMEM97, CCR1, FGF13, MOV10, ATP6V1E1, ELOA, CDKAL1, BUB3, PES1, CDK4, TUBGCP2, HKDC1, TYMS, VASP, E2F7, ETHE1, RBL1, RICTOR, FSTL1, H2AX, TLX1, MRTO4, DBT, EVI5, BCL2L2, POLR1D

Column: 41598_2020_77777_MOESM1_ESM.xlsx-Supplementary_Table_3-Unnamed_107
Caption: The 20**1**  Supplementary tables
Genes (43): GABBR1, PSMB2, CYCS, SLC25A28, CAPZB, RAD54L, RRM2, SHC3, HS3ST1, KCNIP2, MDK, RER1, POLR1D, NDUFB8, NOTCH2, HR, RIPK2, STAM, ITPK1, DBT, DST, EVI5, ATP6V0A1, TMEM97, CYBB, POLQ, WASF2, DLG4, CDKAL1, ARHGDIG, RBL1, BCL2L2, PES1, HKDC1, TLE3, TP53, AKT2, SMC4, SGMS1, NCOA7, RIT1, NEGR1, PLAT

Column: 41598_2020_77777_MOESM1_ESM.xlsx-Supplementary_Table_3-Unnamed_108
Caption: The 20**1**  Supplementary tables
Genes (33): AKR1A1, PCLAF, PPP1R8, AAAS, RER1, SGMS1, DST, POLQ, FSTL1, NLGN2, DTL, GNAI3, CDCA2, NCOA7, CYCS, CHI3L1, SERTAD3, TGFB1, PES1, RAD54L, GABBR1, HR, PLAT, MAPK8IP2, L1CAM, VASP, LCAT, DOCK9, SMC4, ATP6V1E1, MRTO4, IGFBP2, PSMB2

Column: 41598_2020_77777_MOESM1_ESM.xlsx-Supplementary_Table_3-Unnamed_109
Caption: The 20**1**  Supplementary tables
Genes (38): RICTOR, DBT, TUBB, TGFB1, PCLAF, DOCK9, GNAI3, VASP, CYCS, ABCD3, CCNB2, TYMS, TMEM97, MRTO4, ITPK1, SNAP91, DLG5, TP53, BUB3, DST, TOP2A, TYRO3, BCL2L2, DTNB, RAD54L, TSPO, SF3A3, TLE3, ABI1, ARHGDIG, CDCA2, GCNT2, SRXN1, L1CAM, HDAC1, LCAT, WDR37, B4GALT2

Column: 41598_2020_77777_MOESM1_ESM.xlsx-Supplementary_Table_3-Unnamed_110
Caption: The 20**1**  Supplementary tables
Genes (28): BUB3, SPRY4, XRCC2, TMEM97, CCR1, GABBR1, SRXN1, TYRO3, DLG5, CDCA2, EPB41, ABCD3, NDUFB8, B4GALT2, VASP, TUBGCP2, DOCK9, CHEK1, ITPK1, HDAC1, SERTAD3, L1CAM, ELOA, GNAI3, HYCC2, FGF13, RBL1, CCNB2

Column: 41598_2020_77777_MOESM1_ESM.xlsx-Supplementary_Table_3-Unnamed_111
Caption: The 20**1**  Supplementary tables
Genes (33): NOTCH2, L1CAM, TGFB1, MRTO4, PES1, CYBB, HDAC5, HYCC2, VASP, CDCA2, SF3A3, NDUFB8, ELOA, RAD54L, SMOC1, POLQ, AKR1A1, GABBR1, BCL2L2, DLG5, BUB3, CDC25C, H2AX, PLAT, ATP6V1H, ABCD3, YWHAB, FGF13, DTL, CCNB2, GNAI3, PCNA, ITPK1

Column: 41598_2020_77777_MOESM1_ESM.xlsx-Supplementary_Table_3-Unnamed_112
Caption: The 20**1**  Supplementary tables
Genes (33): SLC25A28, ITPK1, FSTL1, PLAT, HS3ST1, ID4, SF3A3, NUMA1, IGFBP2, EVI5, ATP6V0A1, KIF1B, NDUFB8, GOT1, CYCS, DOCK9, SERTAD3, BUB3, MDK, WASF2, B4GALT2, PTPN6, ELOA, PES1, NCSTN, NCOA7, SMOC1, PCLAF, HR, ATP6V1E1, TGFB1, KCNIP2, GNAI3

Column: 41598_2020_77777_MOESM1_ESM.xlsx-Supplementary_Table_3-Unnamed_113
Caption: The 20**1**  Supplementary tables
Genes (43): RAD54L, KCNIP2, HDAC1, BCL2L2, HEY1, FSTL1, NCOA7, HR, SERTAD3, ID4, PEF1, CCNB2, HDAC5, UBE2I, POLR1D, DLG5, POSTN, PCNA, CDCA2, VASP, RER1, SF3A3, DBT, MDK, FGF13, BUB3, F2RL1, PES1, HS3ST1, ATP6V1E1, PLAT, ARHGDIG, PTPN6, RIPK2, SMOC1, SGMS1, HK2, SRXN1, PCLAF, PSMB2, GOT1, DST, NLGN2

Column: 41598_2020_77777_MOESM1_ESM.xlsx-Supplementary_Table_3-Unnamed_114
Caption: The 20**1**  Supplementary tables
Genes (58): VASP, RBL1, PSENEN, WASF2, ATP6V1H, TP53, CXCR4, DLG4, OAT, HYCC2, DTNB, MOV10, SF3A3, SHC3, IGFBP2, PEF1, HS3ST1, RABEP1, CCNB2, ARHGDIG, NCSTN, MRTO4, MAPK8IP2, BMP2, WDR37, CCR1, CAPZB, ABCD3, ITPK1, SGMS1, CDK4, MDK, NEK2, CYCS, ABI1, LCAT, TGFB1, PTPN6, TYRO3, GABBR1, DTL, PABPC4, RER1, HK2, HOPX, SNAP91, RAD54L, RRM2, RIPK2, CCNE1, DBT, FGF13, AAAS, CDCA2, NFYC, DST, HMMR, ATP6V1E1

Column: 41598_2020_77777_MOESM1_ESM.xlsx-Supplementary_Table_3-Unnamed_115
Caption: The 20**1**  Supplementary tables
Genes (33): HDAC1, NEGR1, RICTOR, RBL1, TP53, ATP6V1H, HR, DST, SRXN1, ATP6V1E1, F2RL1, PES1, KCNIP2, BCL10, HDAC5, PCNA, PCLAF, HK2, ATRX, E2F7, B4GALT2, XRCC2, ATP6V0A1, SF3A3, MRTO4, PTPN6, NCOA7, NFYC, CYBB, GABBR1, ITPK1, NDUFB8, SLC25A28

Column: 41598_2020_77777_MOESM1_ESM.xlsx-Supplementary_Table_3-Unnamed_116
Caption: The 20**1**  Supplementary tables
Genes (63): DOP1A, BCL2L2, NEK2, PTPN6, SCP2, HDAC1, AURKA, TYRO3, CAPZB, UBE2I, RBL1, HEY1, CYCS, GPR132, L1CAM, XRCC2, RAD54L, HDAC5, NOTCH2, DOCK9, RABEP1, MRTO4, TLX1, CCNE1, TGFB1, HS3ST1, PSENEN, PCNA, GABBR1, HR, SERTAD3, AURKB, NUMA1, HKDC1, CYBB, MTF2, ETHE1, DBT, FSTL1, PES1, CCR1, SLC25A28, AAAS, PCLAF, CDCA2, NDUFB8, GOT1, SF3A3, TMEM97, CHI3L1, ITPK1, RICTOR, TSPO, IDI1, YWHAB, SRXN1, POLQ, POLR1D, SMC4, PLAT, HMMR, VASP, PPP1R8

Column: 41598_2020_77777_MOESM1_ESM.xlsx-Supplementary_Table_3-Unnamed_117
Caption: The 20**1**  Supplementary tables
Genes (53): L1CAM, MRTO4, MAPK9, TYRO3, ITPK1, EVI5, SERTAD3, CCR1, DST, ATP6V1E1, TLE3, HDAC1, BCL2L2, RICTOR, AAAS, SERBP1, PTPN6, DTL, TUBB, NOTCH2, NUMA1, RAD54L, MAPK8IP2, GUCY1A1, MTF2, MOV10, CCNB2, AKR1A1, IDI1, TSPO, UBE2I, BCL10, TLX1, STEAP3, FSTL1, RIPK2, F2RL1, RER1, NDUFB8, PLAT, DOP1A, TYMS, ATP6V0A1, CYCS, NLGN2, B4GALT2, ABI1, ATP6V1H, DBT, PES1, BUB3, NFYC, PCNA

Column: 41598_2020_77777_MOESM1_ESM.xlsx-Supplementary_Table_3-Unnamed_118
Caption: The 20**1**  Supplementary tables
Genes (48): GUCY1A1, POSTN, PES1, TLE3, RICTOR, DAP, CCR1, SGMS1, ID4, PLK1, PLAT, CLP1, CAPZB, PSENEN, CYCS, CHI3L1, GCNT2, EZH1, TUBGCP2, BCL10, SLC25A28, ATP6V1E1, TYMS, NEGR1, SF3A3, ELOA, ARHGDIG, NUMA1, GNAI3, KIF3C, VASP, HKDC1, WDR37, ABI1, E2F7, CDKAL1, SPRY4, PCLAF, ITPK1, MAPK9, SRXN1, BUB3, TLX1, CDCA2, MAPK8IP2, GOT1, TP53, RER1

Column: 41598_2020_77777_MOESM1_ESM.xlsx-Supplementary_Table_3-Unnamed_119
Caption: The 20**1**  Supplementary tables
Genes (38): HKDC1, HDAC5, BMP2, BUB3, RIT1, POLQ, ATP6V1E1, ABCD3, SERTAD3, TP53, NUMA1, CYBB, KCNIP2, PSMB2, CDKAL1, ATRX, PCLAF, EVI5, PLK1, SLC25A28, EZH1, RAD54L, GNAI3, PLAT, HS3ST1, CHI3L1, DST, ITPK1, MTF2, VASP, BCL2L2, IGFBP2, NLGN2, NCSTN, STAM, FGF13, L1CAM, B4GALT2

Column: 41598_2020_77777_MOESM1_ESM.xlsx-Supplementary_Table_3-Unnamed_120
Caption: The 20**1**  Supplementary tables
Genes (33): PES1, ATP6V1E1, SERTAD3, GABBR1, FGF13, ETHE1, RIPK2, F2RL1, CYCS, MRTO4, RICTOR, GNAI3, ID4, TYMS, MDK, DST, DAP, ITPK1, L1CAM, NUMA1, B4GALT2, ABI1, LCAT, TP53, CCR1, COL3A1, TYRO3, IGFBP2, DBT, BUB3, TUBGCP2, ATP6V0A1, SF3A3

Column: 41598_2020_77777_MOESM1_ESM.xlsx-Supplementary_Table_3-Unnamed_121
Caption: The 20**1**  Supplementary tables
Genes (33): MRTO4, UROS, GCNT2, DLG4, L1CAM, RICTOR, MADD, NLGN2, SMC4, TLX1, MDK, UBE2I, HR, RER1, HDAC1, SERTAD3, CAPZB, NDUFB8, COL3A1, HEY1, GOT1, ITPK1, PPP1R8, HS3ST1, GNAI3, SRXN1, NCOA7, CDKAL1, B4GALT2, EPB41, NUMA1, CCR1, XRCC2

Column: 41598_2020_77777_MOESM1_ESM.xlsx-Supplementary_Table_3-Unnamed_122
Caption: The 20**1**  Supplementary tables
Genes (38): GOT1, HDAC5, VASP, POLQ, UBE2I, PSMB2, CYBB, PES1, CDCA2, ARHGDIG, SMOC1, ATP6V1H, NOTCH2, ITPK1, SLC25A28, FGF13, PLAT, BCL2L2, ELOA, ATRX, GCNT2, ABCD3, TP53, E2F7, BMP2, DLG4, ATP6V1E1, MOV10, SCP2, EZH1, DOCK9, L1CAM, CYCS, ID4, HDAC1, IGFBP2, NCSTN, RIPK2

Column: 41598_2020_77777_MOESM1_ESM.xlsx-Supplementary_Table_3-Unnamed_123
Caption: The 20**1**  Supplementary tables
Genes (43): UROS, HR, AAAS, HDAC1, TAF12, NCOA7, PSMB2, VASP, SF3A3, RICTOR, EZH1, RIPK2, ELOA, HS3ST1, EPB41, BUB3, DTNB, NEGR1, SCP2, TGFB1, RAD54L, GUCY1A1, KCNN1, GOT1, TP53, ITPK1, SMC4, ATP6V0A1, WDR37, RBP1, PES1, GABBR1, RBL1, CYCS, TLX1, SHC3, FSTL1, ARHGDIG, STEAP3, HEY1, MOV10, CYBB, CCR1

Column: 41598_2020_77777_MOESM1_ESM.xlsx-Supplementary_Table_3-Unnamed_124
Caption: The 20**1**  Supplementary tables
Genes (33): DLG4, PCNA, HDAC1, SERTAD3, RABEP1, EPB41, SRXN1, FSTL1, ABCD3, GOT1, FGF13, UBE2I, ATP6V1E1, CDKAL1, SLC25A28, XRCC2, RICTOR, SF3A3, NDUFB8, BCL2L2, NEGR1, ATRX, NUMA1, TMEM97, PES1, CAPZB, TLX1, PLAT, CDC25C, ELOA, ARHGDIG, EZH1, NCOA7

Column: 41598_2020_77777_MOESM1_ESM.xlsx-Supplementary_Table_3-Unnamed_125
Caption: The 20**1**  Supplementary tables
Genes (43): PTPN6, L1CAM, HKDC1, RAD54L, GOT1, CENPA, PCLAF, NUMA1, NEGR1, AAAS, CAPZB, XRCC2, DLG4, TLE3, PLAT, DOP1A, ATP6V1H, ID4, E2F7, VASP, NLGN2, ATP6V1E1, DOCK9, TSPO, IGFBP2, PES1, STEAP3, ELOA, GABBR1, SERTAD3, MRTO4, MOV10, ARHGDIG, POSTN, FOXM1, BMP2, PSMB2, MDK, PTTG1, SDC1, CYBB, ABCD3, NFYC

Column: 41598_2020_77777_MOESM1_ESM.xlsx-Supplementary_Table_3-Unnamed_126
Caption: The 20**1**  Supplementary tables
Genes (33): DTNB, SMOC1, ITPK1, UROS, PES1, PPP1R8, ATP6V1E1, GCNT2, STEAP3, ABCD3, ELOA, MDK, DST, BUB3, KIF3C, PCLAF, H2AX, ATRX, ABI1, CHI3L1, NCOA7, HDAC1, MRTO4, SGMS1, HKDC1, RAD54L, PLAT, RER1, ATP6V0A1, NEGR1, CDKAL1, YWHAB, BMP2

Column: 41598_2020_77777_MOESM1_ESM.xlsx-Supplementary_Table_3-Unnamed_127
Caption: The 20**1**  Supplementary tables
Genes (38): GCNT2, DST, CAPZB, GOT1, AKT2, E2F7, MAPK8IP2, CHI3L1, NOTCH2, CDKAL1, F2RL1, FGF13, ARHGDIG, AURKA, CHEK1, XRCC2, NCOA7, KCNIP2, TUBGCP2, NUMA1, BCL10, TYMS, MRTO4, EVI5, NEGR1, HS3ST1, POLQ, STAM, GNAI3, DNAJC12, IGFBP2, LCAT, RICTOR, ITPK1, ATRX, DBT, DLG4, RIPK2

Column: 41598_2020_77777_MOESM1_ESM.xlsx-Supplementary_Table_3-Unnamed_128
Caption: The 20**1**  Supplementary tables
Genes (33): MRTO4, FSTL1, HS3ST1, DOCK9, CYCS, HYCC2, PPP1R8, RICTOR, IGFBP2, TUBGCP2, TLE3, CDKAL1, KCNIP2, NEGR1, AAAS, TYMS, GABBR1, POLQ, ABI1, DLG4, SERTAD3, PCLAF, TMEM97, FGF13, ITPK1, RER1, HDAC1, B4GALT2, ATP6V1E1, RAD54L, L1CAM, GNAI3, GOT1

Column: 41598_2020_77777_MOESM1_ESM.xlsx-Supplementary_Table_3-Unnamed_129
Caption: The 20**1**  Supplementary tables
Genes (43): DOCK9, SRXN1, CLP1, NDUFB8, BCL2L2, L1CAM, HDAC5, DBT, TLE3, B4GALT2, EPB41, RIPK2, CCR1, VASP, CDKAL1, AURKB, UROS, DLG4, SMOC1, ATP6V1E1, IDI1, GUCY1A1, GNAI3, PCLAF, ARHGDIG, RAD54L, EVI5, YWHAB, PLAT, HS3ST1, FSTL1, CYBB, WASF2, AKT2, IGFBP2, GCNT2, E2F7, TSPO, PCNA, NLGN2, RBL1, ELOA, TLX1

Column: 41598_2020_77777_MOESM1_ESM.xlsx-Supplementary_Table_3-Unnamed_130
Caption: The 20**1**  Supplementary tables
Genes (33): DOCK9, E2F7, PCLAF, BCL2L2, GCNT2, LCAT, SRXN1, B4GALT2, NCOA7, FGF13, NLGN2, NOTCH2, TP53, MDK, IGFBP2, VASP, HKDC1, ABI1, ID4, GOT1, PPP1R8, GNAI3, SMC4, GABBR1, CHI3L1, POLQ, TUBGCP2, CDKAL1, RER1, PTPN6, CCNB2, ATP6V1E1, L1CAM

Column: 41598_2020_77777_MOESM1_ESM.xlsx-Supplementary_Table_3-Unnamed_131
Caption: The 20**1**  Supplementary tables
Genes (28): BUB3, NUMA1, ATP6V1E1, RABEP1, ELOA, VASP, E2F7, TSPO, FGF13, EVI5, SERTAD3, L1CAM, RAD54L, RICTOR, GOT1, PCLAF, ATRX, KCNIP2, IGFBP2, TMEM97, WDR37, DOCK9, POLQ, FSTL1, MTF2, CYCS, NCSTN, SLC25A28

Column: 41598_2020_77777_MOESM1_ESM.xlsx-Supplementary_Table_3-Unnamed_132
Caption: The 20**1**  Supplementary tables
Genes (38): GOT1, ATP6V1H, HDAC1, DST, GABBR1, L1CAM, RBL1, RIPK2, DLG4, HDAC5, HKDC1, UBE2I, ATRX, WASF2, SNAP91, RBP1, ABI1, YWHAB, PLAT, DBT, BUB3, SHC3, NDUFB8, TP53, ABCD3, AKR1A1, MOV10, CCR1, TYMS, PCLAF, RIT1, NUMA1, VASP, RAD54L, SGMS1, PES1, NCOA7, ITPK1

Column: 41598_2020_77777_MOESM1_ESM.xlsx-Supplementary_Table_3-Unnamed_133
Caption: The 20**1**  Supplementary tables
Genes (43): WASF2, SGMS1, UBE2I, PTPN6, HK2, ATP6V1E1, FGF13, CCR1, PCLAF, SPRY4, IGFBP2, LCAT, HR, SF3A3, ITPK1, GOT1, B4GALT2, CAPZB, PPP1R8, GPR132, PES1, POLR1D, ATP6V0A1, VASP, F2RL1, CYCS, PSENEN, AAAS, RAD54L, AKT2, KCNIP2, CHI3L1, GABBR1, ID4, SERTAD3, AURKA, HS3ST1, HKDC1, TGFB1, DTNB, RER1, SRXN1, GNAI3

Column: 41598_2020_77777_MOESM1_ESM.xlsx-Supplementary_Table_3-Unnamed_134
Caption: The 20**1**  Supplementary tables
Genes (33): MOV10, MTF2, PPP1R8, GOT1, HDAC1, B4GALT2, IGFBP2, AKR1A1, AAAS, VASP, DLG5, SMC4, RICTOR, MRTO4, PCLAF, RAD54L, PES1, ITPK1, NDUFB8, CYCS, ATRX, ABCD3, NCSTN, DTNB, F2RL1, FGF13, L1CAM, NUMA1, SHC3, BMP2, SLC25A28, NEGR1, ATP6V1H

Column: 41598_2020_77777_MOESM1_ESM.xlsx-Supplementary_Table_3-Unnamed_135
Caption: The 20**1**  Supplementary tables
Genes (33): PLAT, HR, KIF3C, CYCS, CDCA2, AAAS, RICTOR, SERTAD3, GABBR1, TYRO3, HKDC1, ITPK1, CHI3L1, DTL, B4GALT2, PES1, GNAI3, RAD54L, CYBB, ABCD3, CCNB2, TMEM97, DST, IGFBP2, ATP6V1E1, NCOA7, CLP1, FSTL1, PEF1, DOCK9, PPP1R8, MAPK9, ELOA

Column: 41598_2020_77777_MOESM1_ESM.xlsx-Supplementary_Table_3-Unnamed_136
Caption: The 20**1**  Supplementary tables
Genes (28): BCL2L2, ATP6V0A1, DBT, NCOA7, PPP1R8, MDK, ELOA, ITPK1, WDR37, SHC3, SRXN1, VASP, DLG5, L1CAM, DOCK9, GCNT2, GABRA3, B4GALT2, ID4, PCNA, CYCS, ABCD3, NEGR1, IGFBP2, TMEM97, SLC25A28, TSPO, ARHGDIG

Column: 41598_2020_77777_MOESM1_ESM.xlsx-Supplementary_Table_3-Unnamed_137
Caption: The 20**1**  Supplementary tables
Genes (33): GOT1, NEGR1, TMEM97, HEY1, SRXN1, RBL1, PCNA, FGF13, YWHAB, SHC3, IDI1, RICTOR, LCAT, BCL2L2, EPB41, SF3A3, L1CAM, B4GALT2, ARHGDIG, AKR1A1, SLC25A28, PLK1, KCNIP2, EVI5, NDUFB8, ATP6V1E1, SMOC1, GNAI3, TGFB1, NUMA1, ATRX, GUCY1A1, STAM

Column: 41598_2020_77777_MOESM1_ESM.xlsx-Supplementary_Table_3-Unnamed_138
Caption: The 20**1**  Supplementary tables
Genes (33): RIPK2, PES1, CYBB, POLR1D, TP53, ABI1, SLC25A28, TGFB1, STAM, ABCD3, DTNB, PPP1R8, KIF3C, MRTO4, ATP6V1E1, SHC3, IGFBP2, XRCC2, RICTOR, MDH1, TMEM97, NFYC, SMOC1, NUMA1, HS3ST1, B4GALT2, NEGR1, KCNIP2, ATP6V0A1, NDUFB8, SF3A3, TYRO3, HEY1

Column: 41598_2020_77777_MOESM1_ESM.xlsx-Supplementary_Table_3-Unnamed_139
Caption: The 20**1**  Supplementary tables
Genes (43): PLAT, AKT2, RRM2, CCR1, NDUFB8, WASF2, KIF3C, DBT, EPB41, NOTCH2, TYMS, E2F7, MAPK8IP2, RIPK2, HDAC5, DOCK9, CCNB2, ATP6V1H, NCOA7, SMOC1, CHEK1, ABI1, ETHE1, ATRX, ID4, WDR37, GABBR1, FGF13, PES1, MRTO4, GOT1, BCL2L2, PTPN6, RAD54L, F2RL1, POLQ, EVI5, NLGN2, SMC4, TMEM97, PSMB2, AURKB, CDKAL1

Column: 41598_2020_77777_MOESM1_ESM.xlsx-Supplementary_Table_3-Unnamed_140
Caption: The 20**1**  Supplementary tables
Genes (33): NCOA7, AAAS, UROS, ARHGDIG, TLX1, UBE2I, CYBB, ABI1, SRXN1, CDCA2, B4GALT2, DTL, CCNB2, ITPK1, YWHAB, RIT1, PES1, CAPZB, PLAT, HDAC5, SMC4, MRTO4, MAPK9, BCL2L2, WASF2, ATRX, NDUFB8, SF3A3, ETHE1, KIF3C, EPB41, ATP6V1E1, DLG4

Column: 41598_2020_77777_MOESM1_ESM.xlsx-Supplementary_Table_3-Unnamed_141
Caption: The 20**1**  Supplementary tables
Genes (43): SGMS1, SLC25A28, ARHGDIG, ETHE1, CAPZB, CYBB, ITPK1, TLE3, TGFB1, DLG4, AAAS, L1CAM, AKT2, CDCA2, RICTOR, PLAT, NUMA1, PPP1R8, ATRX, NEK2, BUB3, GOT1, UBE2I, ABI1, VASP, SF3A3, SRXN1, KCNIP2, NCOA7, HR, SHC3, HKDC1, GNAI3, XRCC2, CHEK1, KIF18A, DOCK9, WDR37, EVI5, RBL1, KIF3C, ABCB9, NFYC
